Paper: PMC8806539
Source: Rummagene, which extracts columns of genes from supplementary tables. Genes are given as human symbols even where the study used another organism, and not in the table's order.

Column: KBIE_A_1973877_SM7825.docx-1-VEGFA
Caption: Supplemental Material  Click here for additional data file
Genes (10): PPARG, MMP9, ESR1, NOS2, ABCG2, ABCB1, EGFR, MPO, MMP2, F2

Column: KBIE_A_1973877_SM7825.docx-1-HIF1A
Caption: Supplemental Material  Click here for additional data file
Genes (9): HNF4A, MMP3, PTPN1, KLK1, FTO, ABCC1, ALOX5, GLO1, MMP12

Column: KBIE_A_1973877_SM7825.docx-1-PTGS2
Caption: Supplemental Material  Click here for additional data file
Genes (9): OPRM1, BCHE, SHBG, SLC28A3, POLB, SRD5A1, PTGS1, PIK3R1, BCL2

Column: KBIE_A_1973877_SM7825.docx-1-XDH
Caption: Supplemental Material  Click here for additional data file
Genes (9): ALK, AKR1B1, ALOX12, ERBB2, ESR2, NUAK1, EPHX2, CASP3, TTR

Column: KBIE_A_1973877_SM7825.docx-1-FLT1
Caption: Supplemental Material  Click here for additional data file
Genes (9): NEK2, HSD17B2, PARP1, CDK6, MYLK, CYP19A1, APEX1, CYP1B1, IGF1R

Column: KBIE_A_1973877_SM7825.docx-1-CXCR1
Caption: Supplemental Material  Click here for additional data file
Genes (9): SERPINE1, VDR, ACE, CCR5, INSR, KDR, IL6, IL2, PPARA

Column: KBIE_A_1973877_SM7825.docx-1-CYP2C19
Caption: Supplemental Material  Click here for additional data file
Genes (9): PTGER3, EDNRA, SHH, SRD5A2, RXRA, PPARD, TBXAS1, NR3C1, AHR

Column: KBIE_A_1973877_SM7825.docx-1-PDE4D
Caption: Supplemental Material  Click here for additional data file
Genes (9): CD81, PGR, FDFT1, FABP2, NR1I3, UGT2B7, NR1H2, DRD2, ROCK2

Column: KBIE_A_1973877_SM7825.docx-1-ALOX15B
Caption: Supplemental Material  Click here for additional data file
Genes (9): HTR2A, CYP17A1, CTSB, CDK2, NPC1L1, CYP51A1, NR1H3, HSD17B3, HNMT
